Source: Rummagene, which extracts columns of genes from supplementary tables. Genes are given as human symbols even where the study used another organism, and not in the table's order.

Genes (5): COL1A1, COL3A1, COL4A1, DCN, GAPDH
Column: fcell-09-678670.nxml--Primer_name
Caption: determined ΔCt by subtracting the Ct of GAPDH mRNA from that of each gene. **Table 1**  Primers used in our studyDCNCOL1A1COL3A1COL4A1Fibronectin 1Integrin α5Integrin β3GAPDH

Paper: PMC8421641
